Gene lists read by software from the paper's tables and supplementary files (Rummagene). Names were converted to human gene symbols, whatever the organism studied; row order is not kept.

Genes (14): FAM149A TNK1 DENND6B CYTL1 COL6A5 ACOT9 RIPK3 GUCA1C MYO18A ZAN ICAM5 NBPF10 HAUS1 POLR2C
Column: js-01-162.nxml--Gene_Symbol
Caption: in the proband, daughter, and mother, variants in 16 genes were identified as candidates (**Table 1**)  Candidate Coding Gene Variants Found in the Proband, Mother, and Daughter With Primary Ovarian Insufficiency After pVAAST AnalysisPOLR2CICAM5RIPK3HAUS1DENND6BMYO18ALOC152586GUCA1CLOC100996571ZANNBPF10FAM149ACYTL1COL6A5ACOT9TNK1

Genes (11): DAZL NOTCH1 BMP7 LIN28B POU5F1 ABCG2 NANOG BMP4 SOX2 LIN28A BMI1
Column: js-01-162-sd1.docx-1-Gene; js-01-162-sd1.docx-1-Associated_Gene_Name

Paper: PMC5650244
